Gene lists read by software from the paper's tables and supplementary files (Rummagene). Names were converted to human gene symbols, whatever the organism studied; row order is not kept.

Genes (9): PKD1, TRPC1, TRPC3, TRPC4, TRPC6, TRPM7, TRPV1, TRPV2, TRPV4
Column: cells-14-00856.nxml-Table_1-TRP_Isoform

Paper: PMC12191068
